Source: Rummagene, which extracts columns of genes from supplementary tables. Genes are given as human symbols even where the study used another organism, and not in the table's order.

Genes (22): CCL2, CXCL2, RELA, MMP3, AKT1, JUN, CXCL10, MMP1, CASP8, IFNG, IL6, STAT1, CXCL8, IL2, TNF, IL4, MAPK14, FOS, MAPK8, IL1B, IKBKB, STAT3
Column: medi-102-e32693.nxml--Target_proteins
Caption: the effects of the active ingredients, and the docking results are shown in Table **1**  The combination of the best docking model energyMAPK14STAT1RELAIKBKBAKT1MMP3JUNMAPK8FOSCASP8MMP1IFNGTNFSTAT3IL1BIL6CXCL2IL2CXCL8IL4CCL2CXCL10

Paper: PMC9857359
